Paper: PMC11638339
Source: Rummagene, which extracts columns of genes from supplementary tables. Genes are given as human symbols even where the study used another organism, and not in the table's order.

Column: 41392_2024_2052_MOESM5_ESM.xlsx-1_12_Immune_signatures-Genes
Genes (12): CD3D, CD74, TNFRSF11B, IFNA10, CD79A, CD8A, HLA-DRA, KLRD1, HLA-A, IDO1, AZGP1, MX1

Column: 41392_2024_2052_MOESM5_ESM.xlsx-1_12_Immune_signatures-Unnamed_5
Genes (11): IFNA13, IDO1, KLRF1, HLA-DRB1, B2M, GZMA, TNFSF10, CXCL10, HLA-DRA, HLA-B, MS4A1

Column: 41392_2024_2052_MOESM5_ESM.xlsx-1_12_Immune_signatures-Unnamed_6
Genes (11): SELL, GZMB, HLA-DPB1, RSAD2, TNFSF11, CXCL9, GNLY, CALR, CIITA, HLA-C, IFNA14

Column: 41392_2024_2052_MOESM5_ESM.xlsx-1_12_Immune_signatures-Unnamed_7
Genes (12): TNFSF12, CANX, HLA-DRB3, HLA-DMB, IFIT1, IFNG, HLA-DRA, CXCL13, HLA-E, CTSW, CD3E, IFNA16

Column: 41392_2024_2052_MOESM5_ESM.xlsx-1_12_Immune_signatures-Unnamed_8
Genes (12): TNFSF13, HLA-DPA1, STAT1, IFIT3, KLRB1, IFNA17, CXCL9, CXCR5, HLA-F, CD1A, HLA-DRB4, CCL5

Column: 41392_2024_2052_MOESM5_ESM.xlsx-1_12_Immune_signatures-Unnamed_9
Genes (12): GZMK, HLA-G, CD1B, CXCL10, KLRK1, TNFSF13B, IFNG, AICDA, HLA-DRB5, IFNA2, IFIT2, IL12RB1

Column: 41392_2024_2052_MOESM5_ESM.xlsx-1_12_Immune_signatures-Unnamed_10
Genes (10): NKG7, HLA-DRB1, CD1C, PRF1, IRF7, TNFSF14, IL21R, CXCL10, IFNA21, HFE

Column: 41392_2024_2052_MOESM5_ESM.xlsx-1_12_Immune_signatures-Unnamed_11
Genes (8): STAT1, DDX4, CD1D, TBX21, GZMH, IFNA4, TNFSF15, HLA-DOA

Column: 41392_2024_2052_MOESM5_ESM.xlsx-1_12_Immune_signatures-Unnamed_12
Genes (7): CIITA, IFNA5, MX2, CD1E, GZMB, TNFSF18, SIGIRR

Column: 41392_2024_2052_MOESM5_ESM.xlsx-1_12_Immune_signatures-Unnamed_13
Genes (7): CD4, IL2RG, ZBTB16, ISG20, HLA-F, IFNA6, TNFSF4

Column: 41392_2024_2052_MOESM5_ESM.xlsx-1_12_Immune_signatures-Unnamed_14
Genes (8): IL2RG, TAP1, HLA-DQA1, IFNA7, CD8A, TNFSF8, RUNX3, NKG7

Column: 41392_2024_2052_MOESM5_ESM.xlsx-1_12_Immune_signatures-Unnamed_15
Genes (8): TNFSF9, APOL3, TAP2, IFNA8, HLA-DQA2, HLA-E, PTPN7, CD8B

Column: 41392_2024_2052_MOESM5_ESM.xlsx-1_12_Immune_signatures-Unnamed_16
Genes (6): RORA, CD74, IFNB1, PSMB9, CXCR6, HLA-DQB1

Column: 41392_2024_2052_MOESM5_ESM.xlsx-1_12_Immune_signatures-Unnamed_17
Genes (7): LAG3, CREB1, PSMB8, HLA-DQB2, SELPLG, APBA2, IFNE

Column: 41392_2024_2052_MOESM5_ESM.xlsx-1_12_Immune_signatures-Unnamed_18
Genes (5): CTSB, HLA-DQB3, GBP5, IFNG, TAGAP

Column: 41392_2024_2052_MOESM5_ESM.xlsx-1_12_Immune_signatures-Unnamed_19
Genes (6): IFNK, CTSE, CD2, SASH3, DUSP2, HLA-DPA1

Column: 41392_2024_2052_MOESM5_ESM.xlsx-1_12_Immune_signatures-Unnamed_20
Genes (5): IFNW1, IL2RB, GZMA, CTSS, HLA-DRA

Column: 41392_2024_2052_MOESM5_ESM.xlsx-2_Metabolism_genesets-Drug_metabolism_-_other_enzymes
Genes (34): MGST3, CES2, UGT1A10, UPB1, UGT2B7, CYP2A7, NAT1, NME7, UGT1A3, UGT2B17, CYP3A4, MGST1, TPMT, XDH, UGT2B11, CYP2E1, UGT1A4, UGT1A9, GUSB, UGT2A3, UGT1A7, GSTA4, GSTO1, UGT2B4, UGT2B10, GSTM1, GSTA2, CYP2A6, GSTA1, CES1, RRM2B, UGT2B15, UGT1A1, DPYS

Column: 41392_2024_2052_MOESM5_ESM.xlsx-2_Metabolism_genesets-Glycine_serine_and_threonine_metabolism
Genes (21): SDS, ALAS1, PSAT1, AGXT2, PHGDH, SHMT1, CBS, BHMT, GATM, DMGDH, GLDC, GLYCTK, CTH, AGXT, DAO, PIPOX, GRHPR, GAMT, SARDH, MAOA, MAOB

Column: 41392_2024_2052_MOESM5_ESM.xlsx-2_Metabolism_genesets-Arginine_and_proline_metabolism
Genes (22): MAOA, GATM, AOC1, DAO, MAOB, GAMT, ARG1, GOT2, CKMT1B, ALDH2, CKB, ALDH4A1, CNDP1, ALDH1B1, HOGA1, AGMAT, ALDH3A2, ALDH9A1, PRODH2, ALDH7A1, GOT1, SAT2

Column: 41392_2024_2052_MOESM5_ESM.xlsx-2_Metabolism_genesets-Alanine_aspartate_and_glutamate_metabolism
Genes (18): DDO, CPS1, AGXT, AGXT2, GPT2, GLUD1, FOLH1, ASS1, GLUD2, ALDH4A1, GOT2, ASRGL1, ASPA, GOT1, ABAT, GPT, ALDH5A1, ASL

Column: 41392_2024_2052_MOESM5_ESM.xlsx-2_Metabolism_genesets-Butanoate_metabolism
Genes (18): ACSM2B, HMGCL, HMGCS2, ACAT1, ACSM3, ALDH5A1, ECHS1, L2HGDH, ACADS, EHHADH, HADH, ACSM2A, ACSM5, ACAT2, HMGCS1, ABAT, ACSM1, BDH1

Column: 41392_2024_2052_MOESM5_ESM.xlsx-2_Metabolism_genesets-Glycerolipid_metabolism
Genes (19): GPAM, DGAT2, MOGAT2, GLYCTK, ALDH1B1, ALDH7A1, PNPLA3, LIPG, GPAT3, MOGAT3, ALDH2, MOGAT1, ALDH3A2, LIPC, ALDH9A1, TKFC, MBOAT1, AKR1B10, PLPP3

Column: 41392_2024_2052_MOESM5_ESM.xlsx-2_Metabolism_genesets-Nitrogen_metabolism
Genes (11): CA8, CA3, CA12, CA13, GLUD2, CA5A, GLUD1, GLUL, CA14, CA2, CPS1

Column: 41392_2024_2052_MOESM5_ESM.xlsx-2_Metabolism_genesets-Bile_secretion
Genes (39): SLCO1B1, UGT2B15, SLCO1B3, UGT1A1, EPHX1, LDLR, ATP1B1, UGT2B4, UGT2B17, SLC22A1, NR0B2, SLC27A5, UGT1A10, UGT2A3, UGT2B10, SLC5A1, UGT2B7, PRKACB, UGT1A9, BAAT, SLCO1A2, ABCC2, NR1H4, CA2, ABCG5, ATP1B2, SULT2A1, ABCG2, ABCG8, UGT1A4, ATP1A1, AQP9, SLC22A7, SLC10A1, UGT2B11, UGT1A3, CYP3A4, ABCB4, ABCB11

Column: 41392_2024_2052_MOESM5_ESM.xlsx-2_Metabolism_genesets-PPAR_signaling_pathway
Genes (30): APOA1, PLIN4, CYP8B1, PLIN1, CD36, APOA2, PPARG, CYP27A1, PLIN5, HMGCS1, AQP7, ACOX1, HMGCS2, SLC27A2, APOC3, EHHADH, SLC27A5, PCK1, SCP2, FABP1, PCK2, ACSL1, APOA5, SORBS1, PPARA, ACOX2, CPT1A, PLIN2, ACAA1, ACADM

Column: 41392_2024_2052_MOESM5_ESM.xlsx-2_Metabolism_genesets-Cholesterol_metabolism
Genes (18): LIPC, LRP2, APOC3, ABCG8, LDLR, APOC1, APOA2, ANGPTL3, ABCG5, APOC2, APOA1, ABCB11, APOB, APOE, CYP27A1, LPA, APOH, LIPG

Column: 41392_2024_2052_MOESM5_ESM.xlsx-2_Metabolism_genesets-Fat_digestion_and_absorption
Genes (18): PLA2G5, FABP1, PLPP3, MOGAT2, PLA2G2A, ABCG5, DGAT2, PLA2G12B, NPC1L1, CD36, APOA1, APOB, ACAT1, MOGAT3, ABCG8, GOT2, ACAT2, MTTP

Column: 41392_2024_2052_MOESM5_ESM.xlsx-2_Metabolism_genesets-Mineral_absorption
Genes (27): ATP2B2, MT1H, ATP1B1, MT1F, MT1M, SLC26A9, MT1X, MT1E, ATP1A1, SLC5A1, HMOX1, ATP1B3, ATP7B, HEPH, CLCN2, HMOX2, TF, ATP1B2, FTL, SLC40A1, MT1G, MT2A, SLC31A1, SLC30A1, SLC34A2, SLC6A19, SLC39A4

Column: 41392_2024_2052_MOESM5_ESM.xlsx-2_Metabolism_genesets-Vitamin_digestion_and_absorption
Genes (11): APOB, BTD, APOA1, LRAT, SLC52A3, FOLH1, SCARB1, LMBRD1, AMN, SLC19A3, SLC19A2

Column: 41392_2024_2052_MOESM5_ESM.xlsx-2_Metabolism_genesets-Pancreatic_secretion
Genes (24): CELA3A, CTRB1, PRSS2, PNLIPRP1, PRSS3, CPB1, CELA2A, PNLIP, CEL, CELA2B, CTRB2, SCTR, CELA3B, CPA2, AMY2A, PRSS1, CPA3, CHRM3, FXYD2, SLC4A4, AMY2B, CPA1, CLCA2, CFTR

Column: 41392_2024_2052_MOESM5_ESM.xlsx-2_Metabolism_genesets-Protein_digestion_and_absorption
Genes (22): PRSS1, CTRB1, CELA3A, COL11A2, SLC8A2, CPA2, MME, PRSS3, CELA2A, CELA3B, CPA3, CTRB2, CELA2B, SLC3A1, SLC9A3, FXYD2, COL9A3, SLC7A8, PRSS2, CPA1, CPB1, SLC16A10

Column: 41392_2024_2052_MOESM5_ESM.xlsx-2_Metabolism_genesets-Insulin_secretion
Genes (15): RIMS2, CAMK2B, FXYD2, ABCC8, PDX1, CHRM3, RAPGEF4, GLP1R, KCNJ11, GCG, PLCB1, INS, PCLO, ATP1A1, ATP1B1

Column: 41392_2024_2052_MOESM5_ESM.xlsx-2_Metabolism_genesets-Carbohydrate_digestion_and_absorption
Genes (13): ATP1B1, ATP1A1, AMY2A, ATP1B2, PLCB1, FXYD2, SLC5A1, MGAM2, G6PC2, PIK3R3, CACNA1D, AMY2B, SLC37A4

Column: 41392_2024_2052_MOESM5_ESM.xlsx-2_Metabolism_genesets-Steroid_biosynthesis
Genes (7): DHCR7, MSMO1, TM7SF2, DHCR24, SOAT1, CEL, SC5D

Column: 41392_2024_2052_MOESM5_ESM.xlsx-2_Metabolism_genesets-Propanoate_metabolism
Genes (13): MCEE, ALDH6A1, LDHB, HIBCH, ACSS3, ACAT1, ACSS1, PCCA, ABAT, ACACB, ECHDC1, MLYCD, ACADM

Column: 41392_2024_2052_MOESM5_ESM.xlsx-2_Metabolism_genesets-Cobalamin_CBL_vitamin_B12_transport_and_metabolism
Genes (7): PRSS3, CTRB2, CTRB1, LMBRD1, CTRC, CUBN, PRSS1

Column: 41392_2024_2052_MOESM5_ESM.xlsx-2_Metabolism_genesets-Metabolism_of_vitamins_and_cofactors
Genes (39): PANK1, CTRB2, RDH11, RFK, CYP8B1, LMBRD1, SLC19A2, CD320, PRSS3, PRSS1, SLC19A3, AKR1C3, GPHN, MOCS1, NMNAT3, RBP1, LRP8, PNLIP, PCCA, CTRC, AOX1, MCCC1, DHFR2, PANK3, NADK2, CYB5A, TPK1, SLC25A32, ACACB, CUBN, LRAT, AKR1C1, CTRB1, GPC4, TTR, CLPS, GSTO2, MTHFD2L, BTD

Column: 41392_2024_2052_MOESM5_ESM.xlsx-2_Metabolism_genesets-Metabolism_of_amino_acids_and_derivatives
Genes (91): PSMC6, AMD1, SERINC1, RPL9, SECISBP2, SLC25A15, RPL23, CKMT1A, RIDA, RPL34, RPL22, GPT2, ACAD8, HOGA1, CTH, RPL36AL, TXN2, PAH, MPST, AZIN1, ACAT1, ASRGL1, RPS12, ACMSD, RPL18, ASPG, AFMID, PHGDH, GATM, RPL26, RIMKLA, SARDH, PRODH, RPL3, CDO1, MCCC1, TSTD1, RPL4, GCAT, RPL29, GAMT, AADAT, RPS4Y1, ACADSB, CARNS1, RPL7, ARG2, BCAT1, DMGDH, RPS5, AASS, RPS4X, CARNMT1, RPS24, AUH, ASPNAT, CRYM, MTRR, AMT, SCLY, SEPSECS, PSMA3, ALDH6A1, SLC36A4, GLUD2, GNMT, PNMT, RPL17, LIAS, PSMD6, CBS, GSTZ1, HGD, RPL14, CHDH, BCAT2, HIBCH, PYCR2, RPL15, PSMD5, GLUL, PSAT1, PSMA2, PDHA1, RPS3A, MTAP, DBH, RPS6, ALDH4A1, RPL5, PCBD1

Column: 41392_2024_2052_MOESM5_ESM.xlsx-2_Metabolism_genesets-Metabolism_of_water_soluble_vitamins_and_cofactors
Genes (29): AOX1, TPK1, GPHN, PANK1, ACACB, CYB5A, CUBN, MTHFD2L, PCCA, CD320, PANK3, DHFR2, CYP8B1, MCCC1, CTRB2, NMNAT3, CTRC, MOCS1, SLC19A3, LMBRD1, PRSS3, BTD, SLC25A32, GSTO2, NADK2, SLC19A2, CTRB1, PRSS1, RFK

Column: 41392_2024_2052_MOESM5_ESM.xlsx-2_Metabolism_genesets-Peptide_hormone_metabolism
Genes (16): INS, SEC11C, ERO1B, CES1, INHBB, ANPEP, CPA3, SLC30A8, PCSK1, GATA4, CPB1, MYRIP, MME, GCG, PCSK2, CDX2

Column: 41392_2024_2052_MOESM5_ESM.xlsx-2_Metabolism_genesets-Peroxisomal_lipid_metabolism
Genes (12): ECI2, NUDT19, CRAT, ACOX2, ALDH3A2, AMACR, ACOT4, SCP2, SLC25A17, HSD17B4, MLYCD, SLC27A2

Column: 41392_2024_2052_MOESM5_ESM.xlsx-2_Metabolism_genesets-Class_C3_metabotropic_glutamate_pheromone_receptors
Genes (11): GRM4, TAS2R3, TAS2R20, TAS2R14, TAS2R46, TAS2R30, CASR, TAS2R19, TAS2R4, GRM7, TAS2R50

Column: 41392_2024_2052_MOESM5_ESM.xlsx-2_Metabolism_genesets-Metabolism_of_fat_soluble_vitamins
Genes (7): PNLIP, LRP8, RBP1, LRAT, AKR1C3, CLPS, TTR

Column: 41392_2024_2052_MOESM5_ESM.xlsx-2_Metabolism_genesets-Selenoamino_acid_metabolism
Genes (56): RPL34, SEPHS2, RPL3, RPL5, RPL6, RPS14, RPL17, RPS12, RPS3A, RPL15, RPS27L, RPS28, RPL22, RPS4Y1, RPL22L1, PSTK, RPS6, RPL11, GSR, RPSA, RPL32, RPL13, RPS23, RPL36AL, CTH, RPS4X, RPS5, RPS8, RPL4, GNMT, RPL26, RPL14, RPL21, RPL29, RPL24, RPL7, RPS16, RPS3, SECISBP2, RPL30, RPL8, RPS11, RPL23, CBS, RPL12, SCLY, RPS18, RPS2, RPS25, RPS13, RPL9, RPLP0, RPL18, RPS29, SEPSECS, RPS24

Column: 41392_2024_2052_MOESM5_ESM.xlsx-2_Metabolism_genesets-Fatty_acid_metabolism
Genes (37): ACSM3, CYP8B1, SCD, FAAH, AKR1C3, MCAT, PON3, CRAT, MCEE, NUDT19, DPEP1, ACSL6, MLYCD, PLA2G4A, ELOVL2, ECI2, PCCA, ACADM, AMACR, ACACB, CPT1B, SCD5, ACOT4, SLC27A2, CYP4A11, EPHX2, PTGR2, ACOX2, CBR4, GGT1, ACAA2, ALOX15B, PRKAA2, PRKAB2, ACADL, PON2, HADH

Column: 41392_2024_2052_MOESM5_ESM.xlsx-2_Metabolism_genesets-Retinol_metabolism
Genes (32): HSD17B6, UGT2B11, UGT2B7, ALDH1A1, CYP2C9, CYP3A7, CYP1A2, UGT2B15, UGT1A4, RDH16, UGT1A10, CYP2B6, UGT2B10, DHRS4L2, UGT1A1, CYP2A6, UGT1A3, LRAT, AOX1, ADH4, ADH1C, CYP4A11, CYP2C8, ADH1A, UGT2B4, UGT2A3, CYP3A4, UGT2B17, ADH6, CYP3A5, ADH1B, UGT1A9

Column: 41392_2024_2052_MOESM5_ESM.xlsx-2_Metabolism_genesets-Metabolism_of_xenobiotics_by_cytochrome_P450
Genes (32): CYP3A5, CYP2E1, CYP2C9, UGT2B4, ADH4, UGT2B11, UGT1A9, CYP3A4, UGT2B7, UGT2B17, UGT2B10, GSTA1, ADH1A, CYP2D6, ADH6, UGT1A1, UGT1A10, UGT1A3, EPHX1, CYP2B6, CYP2A6, ADH1C, GSTA2, UGT2B15, UGT1A4, AKR7A3, CYP1A2, SULT2A1, HSD11B1, UGT2A3, MGST1, ADH1B

Column: 41392_2024_2052_MOESM5_ESM.xlsx-2_Metabolism_genesets-Drug_metabolism_-_cytochrome_P450
Genes (38): ADH4, MGST3, CYP2C8, UGT1A9, CYP2D6, AOX1, CYP3A5, UGT2B15, MAOB, UGT2B4, UGT2A3, GSTA1, FMO5, CYP3A4, GSTA2, ADH6, CYP2C19, ADH1B, ADH1C, CYP2A6, CYP2C9, CYP2B6, UGT2B7, FMO3, ADH1A, UGT2B17, FMO4, CYP2E1, UGT1A1, ALDH1A3, UGT2B11, MGST1, UGT1A4, UGT2B10, CYP1A2, UGT1A10, MAOA, UGT1A3

Column: 41392_2024_2052_MOESM5_ESM.xlsx-2_Metabolism_genesets-Steroid_hormone_biosynthesis
Genes (25): CYP3A7, CYP3A4, UGT2B10, UGT1A10, UGT2B4, UGT1A1, UGT2A3, UGT1A4, AKR1D1, UGT1A3, CYP1A2, SRD5A2, UGT2B17, UGT2B11, CYP7B1, HSD11B1, HSD17B2, CYP3A5, HSD17B6, UGT2B15, CYP21A2, CYP2E1, UGT1A9, UGT2B7, AKR1C4

Column: 41392_2024_2052_MOESM5_ESM.xlsx-2_Metabolism_genesets-Fatty_acid_degradation
Genes (31): ACADSB, ALDH2, CYP4A22, ALDH1B1, EHHADH, ADH1B, HADH, ECI2, ACSL1, ACADM, GCDH, ADH1A, CPT2, ACAA2, ACAT2, ACAT1, CYP4A11, ADH6, ALDH7A1, ACAA1, CPT1A, ACOX1, ALDH3A2, ACADS, HADHB, ADH4, ECI1, ECHS1, ADH1C, ALDH9A1, ADH5

Column: 41392_2024_2052_MOESM5_ESM.xlsx-2_Metabolism_genesets-Ascorbate_and_aldarate_metabolism
Genes (18): UGT1A9, ALDH3A2, UGT2B10, ALDH9A1, ALDH2, ALDH1B1, UGT2B7, UGT1A3, UGT2B15, UGT2B11, UGDH, UGT2B4, UGT2A3, UGT2B17, RGN, UGT1A10, UGT1A1, UGT1A4

Column: 41392_2024_2052_MOESM5_ESM.xlsx-2_Metabolism_genesets-Pentose_and_glucuronate_interconversions
Genes (18): UGDH, UGT2B4, UGT2B11, DCXR, SORD, UGT2B17, CRYL1, UGT2B10, UGT1A4, UGT2B15, AKR1B10, XYLB, UGT1A10, UGT1A3, UGT2B7, UGT2A3, UGT1A9, UGT1A1

Column: 41392_2024_2052_MOESM5_ESM.xlsx-2_Metabolism_genesets-Porphyrin_and_chlorophyll_metabolism
Genes (23): UGT2B10, UGT2B11, UGT1A3, FXN, CP, GUSB, MMAB, UGT1A7, ALAD, UGT2A3, HEPH, UGT2B17, UGT1A4, UGT1A9, UGT2B4, UGT2B15, HMOX2, ALAS1, HMOX1, UGT1A1, UGT2B7, UGT1A10, BLVRB

Column: 41392_2024_2052_MOESM5_ESM.xlsx-2_Metabolism_genesets-Tryptophan_metabolism
Genes (26): ALDH2, IDO2, TDO2, AOC1, HADH, ALDH1B1, HAAO, DDC, ALDH3A2, AADAT, ACAT1, MAOB, ACAT2, INMT, KMO, OGDHL, AOX1, ECHS1, ALDH7A1, EHHADH, MAOA, CAT, CYP1A2, ALDH9A1, ACMSD, GCDH

Column: 41392_2024_2052_MOESM5_ESM.xlsx-2_Metabolism_genesets-Arginine_biosynthesis
Genes (13): GPT2, GOT2, GLUD1, NAGS, ARG1, GLS2, GPT, ASL, CPS1, GLUD2, GOT1, OTC, ASS1

Column: 41392_2024_2052_MOESM5_ESM.xlsx-2_Metabolism_genesets-Valine_leucine_and_isoleucine_degradation
Genes (28): HADHB, ALDH3A2, ALDH1B1, HMGCS1, HMGCS2, ALDH7A1, ABAT, EHHADH, ALDH9A1, AGXT2, ACADSB, ACAT1, IVD, ALDH6A1, ACAT2, ACAA1, ACAA2, AOX1, ECHS1, HMGCL, MCCC1, PCCB, ACADM, PCCA, ACADS, ALDH2, HADH, BCKDHB

Column: 41392_2024_2052_MOESM5_ESM.xlsx-2_Metabolism_genesets-Pyruvate_metabolism
Genes (18): PCK1, ACAT1, ALDH7A1, PCK2, HAGH, ALDH2, GRHPR, ALDH3A2, ACOT12, ALDH1B1, ACSS2, PC, ACAT2, PKLR, ACACB, ALDH9A1, LDHD, FH

Column: 41392_2024_2052_MOESM5_ESM.xlsx-2_Metabolism_genesets-Tyrosine_metabolism
Genes (19): HGD, ADH1C, AOX1, HPD, ADH5, GOT1, DDC, TAT, MAOA, DBH, MAOB, ADH1A, GOT2, ALDH1A3, FAH, ADH4, ADH1B, FAHD1, ADH6

Column: 41392_2024_2052_MOESM5_ESM.xlsx-2_Metabolism_genesets-Cysteine_and_methionine_metabolism
Genes (16): BHMT, CTH, CDO1, SDSL, CBS, TAT, GOT2, MPST, BHMT2, MAT1A, TST, SDS, GOT1, ADI1, AGXT2, GCLC

Column: 41392_2024_2052_MOESM5_ESM.xlsx-2_Metabolism_genesets-Histidine_metabolism
Genes (16): ASPA, ALDH3A2, MAOB, UROC1, FTCD, MAOA, AOC1, AMDHD1, ALDH9A1, HNMT, CNDP1, ALDH2, ALDH1B1, ALDH7A1, HAL, ALDH1A3

Column: 41392_2024_2052_MOESM5_ESM.xlsx-2_Metabolism_genesets-Primary_bile_acid_biosynthesis
Genes (10): SLC27A5, AKR1D1, ACOX2, BAAT, CYP8B1, CYP27A1, SCP2, CYP7B1, AKR1C4, CYP39A1

Column: 41392_2024_2052_MOESM5_ESM.xlsx-2_Metabolism_genesets-Glyoxylate_and_dicarboxylate_metabolism
Genes (13): GLYCTK, GLDC, AGXT, PCCB, HAO2, GRHPR, HOGA1, ACAT1, CAT, HAO1, SHMT1, PCCA, ACAT2

Column: 41392_2024_2052_MOESM5_ESM.xlsx-2_Metabolism_genesets-Metabolism_of_steroids
Genes (45): ACOX2, ABCB11, SEC23A, GPAM, HSD11B1, ELOVL6, SLCO1B3, SLC27A2, SRD5A2, CYP27A1, SERPINA6, CYP8B1, PTGIS, HMGCS1, ALB, GC, CYP7B1, MVK, SLCO1A2, LRP2, SLC27A5, HSD17B11, HSD17B2, SLC10A1, OSBPL6, TM7SF2, FDFT1, PPARA, NR1H4, DHCR7, PMVK, EBP, CYP21A2, CYP39A1, MSMO1, FDX1, SCP2, INSIG1, AKR1C4, ACACB, BAAT, AKR1D1, CYP51A1, SLCO1B1, SC5D

Column: 41392_2024_2052_MOESM5_ESM.xlsx-2_Metabolism_genesets-Bile_acid_and_bile_salt_metabolism
Genes (20): SLCO1B3, SLCO1B1, SLC27A2, CYP27A1, CYP7B1, ACOX2, NR1H4, BAAT, OSBPL6, ALB, PTGIS, SLC10A1, SLCO1A2, SLC27A5, AKR1C4, ABCB11, AKR1D1, CYP8B1, SCP2, CYP39A1

Column: 41392_2024_2052_MOESM5_ESM.xlsx-2_Metabolism_genesets-Regulation_of_lipid_metabolism_by_pparalpha
Genes (29): ACSL1, FABP1, SREBF2, PPARG, CPT1A, ALAS1, RGL1, APOA2, MED30, HMGCS1, CD36, UGT1A9, NR1D1, ACADM, APOA1, HMGCS2, PPARGC1A, AGT, NR1H4, ABCB4, FDFT1, SULT2A1, PLIN2, ACOX1, PEX11A, APOA5, PPARA, CYP4A11, CPT2

Column: 41392_2024_2052_MOESM5_ESM.xlsx-2_Metabolism_genesets-Metabolism_of_porphyrins
Genes (13): HMOX1, SLCO1B3, BLVRB, SLCO1B1, GSTA1, ABCC2, ALAD, UGT1A4, ALAS1, ALB, FABP1, ABCG2, FLVCR1

Column: 41392_2024_2052_MOESM5_ESM.xlsx-2_Metabolism_genesets-Arachidonic_acid_metabolism
Genes (20): CYP4F2, CYP4A22, PLA2G4A, PTGIS, CYP2C19, PON1, CYP2C8, EPHX2, CYP8B1, PTGR1, CYP4F3, CBR1, PON3, CYP1A2, CYP2J2, HPGD, CYP2C9, CYP4A11, GPX2, CYP4F11

Column: 41392_2024_2052_MOESM5_ESM.xlsx-2_Metabolism_genesets-Sulfur_amino_acid_metabolism
Genes (14): TSTD1, CDO1, GOT1, SUOX, GOT2, BHMT, MAT1A, CTH, ADI1, BHMT2, TST, MPST, CBS, TXN2

Column: 41392_2024_2052_MOESM5_ESM.xlsx-2_Metabolism_genesets-Glyoxylate_metabolism_and_glycine_degradation
Genes (15): HAO1, HOGA1, BCKDHB, GLDC, GRHPR, PXMP2, DDO, DAO, AGXT2, GOT2, PRODH2, DHTKD1, AGXT, ALDH4A1, NDUFAB1

Column: 41392_2024_2052_MOESM5_ESM.xlsx-2_Metabolism_genesets-Metabolism_of_lipids
Genes (167): SPTSSB, HACD3, SLC10A1, HMGCS2, SLC25A20, PLPP3, CBR1, CPT2, MSMO1, ABCB11, PPARGC1A, PNPLA4, SLCO1B3, CPT1A, SLC44A3, SLC25A1, ACOX2, MOGAT2, ACOT1, GPD1, GPAM, CYP7B1, NR1D1, SLC27A5, LPGAT1, SLC27A2, FDX1, GPAT3, PRKAB2, ACBD4, SQLE, MED30, PCYT2, HMGCS1, ALB, MBOAT1, HADH, BCHE, BAAT, ECI2, PLIN2, FA2H, PCCA, ACAA2, CYP2D6, SPTSSA, MOGAT1, CYP3A4, CROT, ACOX1, HPGD, ACAA1, CYP39A1, CYP2J2, SC5D, PEMT, TM7SF2, CYP8B1, ACADS, FABP1, AGT, ECHS1, DECR2, PLA2G2A, PLIN1, ACAT2, CYP2C9, ACADM, SLCO1B1, SRD5A2, SLCO1A2, PLA2G5, PTGIS, SEC23A, LRP2, ACOT12, FDFT1, ACOT2, CYP21A2, PEX11A, BMX, PLA2G4A, PRKACB, APOA1, CYP2C19, ACAT1, PCCB, EBP, CYP27A1, GPX2, SERPINA6, ACOT4, ABCB4, CYP2C8, ALAS1, PNPLA3, ALDH3A2, ACSL1, PPARG, THRSP, ELOVL2, PECR, ECI1, PI4K2B, CYP51A1, HSD17B13, CYP4F2, ETNK2, CYP1A2, ACSS3, ENPP7, PON1, PLD1, HMGCL, SCP2, MFSD2A, SULT2A1, STARD10, DHCR7, ETNPPL, CYP4A11, HSD17B11, OSBPL6, BDH1, PHYH, PCTP, APOA2, EHHADH, CYP2E1, NEU4, HSD17B7, AKR1D1, LIPH, MVK, HADHB, GC, PPARA, CYP4A22, CD36, ACACB, HSD17B2, NDUFAB1, PLEKHA4, CYP4F3, HSD11B1, NR1H4, PTGR1, SLC44A4, CYP4F11, ACSM3, MOGAT3, UGT1A9, PLEKHA6, PMVK, SREBF2, HAO2, APOA5, DGAT2, AGMO, AKR1C4, HSD17B4, RGL1, EPHX2, CERS2, ELOVL6, PON3, INSIG1

Column: 41392_2024_2052_MOESM5_ESM.xlsx-3_Other_genesets-HALLMARK_HYPOXIA
Genes (55): ANXA2, SRPX, HK1, KIF5A, PPP1R15A, TGFBI, BHLHE40, SERPINE1, AMPD3, ACKR3, PYGM, ENO1, CAVIN3, IL6, SLC6A6, SLC2A1, TGM2, PLIN2, PDGFB, TGFB3, COL5A1, TNFAIP3, SDC3, LXN, SLC2A3, FOSL2, PGM2, DCN, GAPDH, S100A4, TPI1, LDHA, SLC2A5, PKP1, EGFR, PCK1, SDC4, HMOX1, PLAUR, PIM1, PLAC8, MYH9, PFKP, ATF3, FBP1, HOXB9, ADM, PRDX5, LOX, BGN, ADORA2B, CAVIN1, CAV1, F3, GPC1

Column: 41392_2024_2052_MOESM5_ESM.xlsx-3_Other_genesets-HALLMARK_TGF_BETA_SIGNALING
Genes (25): SERPINE1, PPP1R15A, BMPR2, ID3, THBS1, KLF10, TGIF1, SKIL, PPP1CA, ACVR1, PMEPA1, RAB31, SKI, HDAC1, TGFB1, LTBP2, BCAR3, CDKN1C, SPTBN1, SMURF1, SLC20A1, ENG, IFNGR2, JUNB, NCOR2

Column: 41392_2024_2052_MOESM5_ESM.xlsx-3_Other_genesets-HALLMARK_ANGIOGENESIS
Genes (8): FSTL1, S100A4, TIMP1, THBD, COL5A2, VCAN, COL3A1, POSTN

Column: 41392_2024_2052_MOESM5_ESM.xlsx-3_Other_genesets-HALLMARK_PI3K_AKT_MTOR_SIGNALING
Genes (32): RALB, PRKCB, CSNK2B, MYD88, SQSTM1, NOD1, NFKBIB, CALR, TRAF2, ARPC3, IL2RG, GRK2, CDK1, TIAM1, YWHAB, FASLG, PFN1, SLC2A1, ARHGDIA, SFN, RPS6KA1, CFL1, EGFR, PPP1CA, LCK, TRIB3, GRB2, DAPP1, AP2M1, STAT2, E2F1, TNFRSF1A
